Gene lists read by software from the paper's tables and supplementary files (Rummagene). Names were converted to human gene symbols, whatever the organism studied; row order is not kept.

Genes (12): SPARC, PTPRC, FGA, COL1A1, MRC1, COL3A1, ICAM1, FN1, CD68, TNC, THBS1, ACTA2
Column: mmc1.pdf-1-Unnamed_0

Paper: PMC11762682
